Paper: PMC8461402
Gene lists read by software from the paper's tables and supplementary files (Rummagene). Names were converted to human gene symbols, whatever the organism studied; row order is not kept.

Column: thoraxjnl-2020-216370.nxml--Marker
Caption: important in the clinical setting. MISEV provides guidelines on marker proteins which are cell/tissue-specific, **table 2**  Markers used for cellular origin of extracellular vesicles11EPCAMTSPAN8CD37/CD53PECAM1ERBB2CD90CD45CD41/CD42aGlycophorin ACD14Amyloid β
Genes (7): CD14, TSPAN8, ERBB2, EPCAM, PTPRC, THY1, PECAM1
